Gene lists read by software from the paper's tables and supplementary files (Rummagene). Names were converted to human gene symbols, whatever the organism studied; row order is not kept.

Genes (6): PAK1, PAK2, PAK3, PAK4, PAK5, PAK6
Column: cl-2-84.nxml--PAK_isoform
Caption: origin.3 In man and mouse, both subgroups contain three members with distinct expression patterns (**Table 1**)  Table 1. PAK tissue distribution and knockout phenotypePAK1PAK2PAK3PAK4PAK5PAK6PAK1/3PAK5/6

Paper: PMC3490966
